Paper: PMC8561760
Source: Rummagene, which extracts columns of genes from supplementary tables. Genes are given as human symbols even where the study used another organism, and not in the table's order.

Column: etm-22-06-10902.nxml--Host_gene_symbol
Caption: with a fold-change of ≥2.0 and P<0.05 by scatter plot filtering (Fig. 2A and **Table II**)  Differentially expressed of circRNAs in peripheral blood mononuclear cells from patients with hepatocellular carcinomaHLA-CGDI2TFDP2BACH1VCANBMP2KFLI1MPP7PPP3CCRUSC2VPS35LAGFG1KLRK1LCORLSKA3IRAK3CDC14BSLC36A1TRAF5ZNF827EPM2ACDC42SE2ABCC4ATMEMILIN2SP3AKR1A1AKNAAPLP2CTSZHIBADHMYBL1VCLPPP4R3AMED12LTRPM7
Genes (36): ABCC4 AGFG1 AKNA AKR1A1 APLP2 ATM BACH1 BMP2K CDC14B CDC42SE2 CTSZ EMILIN2 EPM2A FLI1 GDI2 HIBADH HLA-C IRAK3 KLRK1 LCORL MED12L MPP7 MYBL1 PPP3CC PPP4R3A RUSC2 SKA3 SLC36A1 SP3 TFDP2 TRAF5 TRPM7 VCAN VCL VPS35L ZNF827
